Source: Rummagene, which extracts columns of genes from supplementary tables. Genes are given as human symbols even where the study used another organism, and not in the table's order.

Genes (71): ADAM12, ADAM19, AGPAT2, ALKBH5, ARHGEF17, ATP1A1, ATP6V0E1, BRF2, CAPRIN2, CD59, CDH24, CHRND, CHSY1, CIAO2B, CRKL, DLL1, DPP9, DRG2, E2F4, EXOC3L1, EXTL3, FAM220A, FDFT1, FHOD1, FKBP5, FLII, FPR1, FSCN1, FYN, GID4, GLIS2, GRB10, HSD11B1, INPP5A, JMJD1C, LEO1, LHFPL2, LRRC20, LRRK1, LZTR1, MATCAP1, MCFD2, MDH2, NET1, PAMR1, PCDHGA12, PCDHGC3, PCDHGC5, PLEKHG4, PLPBP, PPID, PPIF, PSMA6, RAC1, RNF216, RPRD1B, RUNX1, SCAMP1, SPCS2, SRL, SWAP70, THAP7, TMEM120A, TMOD2, TMOD3, TTC7A, UCK2, WSCD1, ZFP36L1, ZNF143, ZNF394
Column: ACEL-24-e14431-s002.xlsx-ST07-Unnamed_1; ACEL-24-e14431-s002.xlsx-ST07-Unnamed_2

Genes (11): CHRND, FDFT1, FKBP5, FYN, GRB10, INPP5A, PAMR1, RPRD1B, SPCS2, ZFP36L1, ZNF394
Column: ACEL-24-e14431-s002.xlsx-ST09-eQTM_of

Genes (22): ALX1, APOC1, APOE, ARMC6, DMRT3, EN1, GPR155, HOXB2, HOXB3, HOXB4, HOXB8, IFNAR1, KAZN, MAP2K6, NR2F1, PITX2, PLEKHA1, SAP30L, STK3, TGS1, TREM1, ZW10
Column: ACEL-24-e14431-s002.xlsx-ST15-Unnamed_1; ACEL-24-e14431-s002.xlsx-ST15-Unnamed_2

Genes (6): DMRT3, GPR155, MAP2K6, PITX2, TREM1, ZW10
Column: ACEL-24-e14431-s002.xlsx-ST17-eQTM_of

Paper: PMC11984676
